Paper: PMC11236084
Source: Rummagene, which extracts columns of genes from supplementary tables. Genes are given as human symbols even where the study used another organism, and not in the table's order.

Column: DataSheet_1.docx-1-baseMean
Genes (70): SOWAHD, SLC2A5, CALB1, PADI2, CEACAM3, CCR2, PRSS35, KY, TNFSF10, TREML2, AREG, SLC26A8, SLC26A3, TAMALIN, IL1R2, RORC, WASF3, PCDH9, SNAI1, AVPI1, ITGA11, IGSF9, ZNF860, JUN, GPR27, KCNG1, SCN3A, TCL1A, TNFRSF10C, ZFP37, SLC47A1, PRICKLE1, TNFRSF21, CD180, KCNJ15, CYP4F3, HSPA6, PROK2, DHRS9, GAPT, POC1A, SAC3D1, ZNF331, CD1A, SLC12A1, ZNF404, RGS1, NLRC4, ID1, PTPRS, GRIN2C, CXCR1, ZNF112, ADAMTS5, CD79B, FFAR2, TLR10, STEAP4, ADAMDEC1, PACSIN1, IFIT1, HORMAD1, NRCAM, CEBPE, ADGRG3, TNFAIP3, MOXD1, CXCR2, MMP25, USP36
